Gene lists read by software from the paper's tables and supplementary files (Rummagene). Names were converted to human gene symbols, whatever the organism studied; row order is not kept.

Genes (8): CENPE, CYP2S1, FCER1A, IL1RN, MTHFD2, TMC4, TNFAIP3, TNFRSF12A
Column: srep35820.nxml--Gene_Symbol
Caption: 9 DETs in both blood and inflamed mucosa in all ASDIC+ cases (Fig. 4; **Table 3**)  Student’s t-test was used to measure differential expression (@ fc ≥ 1.2; p ≤ 0.05) of nine transcripts in comparison of tissues from two independent studiesFCER1ACYP2S1TMC4TNFRSF12AIL1RNTNFAIP3CENPEMTHFD2SIGLECP3

Paper: PMC5073317
